Paper: PMC3766266 (part 21 of 105)
Gene lists read by software from the paper's tables and supplementary files (Rummagene). Names were converted to human gene symbols, whatever the organism studied; row order is not kept.

Column: 1476-4598-12-70-S6.xlsx-c2_all_v3_1_symbols_7ARACNE_FAe-ALDH3A1
Genes (2128): A1CF, AARS1, AASS, ABCA4, ABCA5, ABCA8, ABCB1, ABCB4, ABCC1, ABCC4, ABCE1, ABCG1, ABHD4, ABLIM1, ABLIM3, ABRAXAS1, ABT1, ACAA1, ACAA2, ACACA, ACAD9, ACADL, ACAN, ACAT1, ACKR3, ACO2, ACOT2, ACSL1, ACSL4, ACTB, ACTG1, ACTR2, ACTR3, ADAM15, ADAM8, ADAMTS14, ADCY3, ADCY4, ADD3, ADGRE2, ADH6, ADIPOQ, ADISSP, ADM, ADORA3, ADRA1A, ADRB2, AEBP1, AEBP2, AFDN, AGL, AGPS, AGTRAP, AGXT, AHCTF1, AHCY, AHCYL1, AHNAK2, AIF1L, AIFM2, AIMP2, AK1, AK4, AKAP12, AKNA, AKR1C1, AKT1S1, AKT2, AKTIP, ALAD, ALB, ALDH18A1, ALDH6A1, ALDH7A1, ALK, ALOX5AP, ALPL, AMD1, AMT, ANAPC4, ANAPC5, ANGPTL4, ANKDD1A, ANKRD36, ANKRD55, ANP32E, ANXA1, ANXA11, ANXA2, AP2A2, AP2B1, AP2S1, AP4E1, APAF1, APBB2, APEX1, APH1B, APLP2, APOA4, APOA5, APOBEC1, APOL2, APP, APPL1, APPL2, AQP11, AR, ARF1, ARF3, ARFGEF1, ARFGEF2, ARFGEF3, ARG1, ARG2, ARHGAP35, ARHGAP42, ARHGDIB, ARHGEF12, ARHGEF6, ARHGEF9, ARIH2, ARMCX2, ARRB1, ARRB2, ARSF, ASAH1, ASB10, ASCL1, ASF1A, ASF1B, ASH2L, ASIC1, ASNS, ASNSD1, ASPH, ASPM, ASS1, ATF1, ATF3, ATF4, ATF5, ATF7IP2, ATG7, ATMIN, ATP1B2, ATP2A2, ATP2B2, ATP2B3, ATP5F1D, ATP5MC3, ATP5PB, ATP6AP1, ATP6V0D2, ATP6V0E2, ATP6V1G1, ATP8B2, AURKA, AURKAIP1, AWAT1, AXIN1, AXL, B2M, B3GAT1, BACH2, BAG1, BAIAP2, BAK1, BAP1, BASP1, BAX, BBIP1, BCAR3, BCAT1, BCL2, BCLAF1, BCOR, BDNF, BEGAIN, BHLHE40, BHMT, BICRAL, BIN1, BIRC3, BLM, BMERB1, BMI1, BMP15, BMP2K, BMP7, BMPR2, BMX, BOP1, BRCA1, BRCA2, BRINP3, BST2, BTBD10, BTLA, BTN2A1, BTRC, BUB1, BUB1B, C1R, C1S, C3orf52, C4B, C4BPB, C5orf22, CA1, CA12, CA4, CABP1, CACHD1, CACNA1C, CACNA1D, CACNB4, CACNG4, CADM1, CADPS, CALB1, CALHM6, CALM1, CALR, CAMK2A, CAMK2B, CAMK2D, CAMK4, CAMLG, CAMP, CANT1, CAPN2, CAPN5, CARNMT1, CARS2, CASP1, CASP12, CASP4, CASP6, CASP7, CASQ2, CAT, CAV1, CBL, CBLB, CBX5, CBY1, CCDC138, CCDC170, CCDC32, CCDC34, CCDC47, CCDC80, CCDC85B, CCHCR1, CCL11, CCL16, CCL20, CCL21, CCL3L1, CCL5, CCN1, CCN5, CCNA2, CCNB1, CCNB1IP1, CCNB2, CCND1, CCND2, CCND3, CCNE1, CCNE2, CCNF, CCNG1, CCNH, CCNI, CCNJL, CCNT1, CCNT2, CCR1, CCR4, CCR7, CCT3, CCT5, CCT8, CD14, CD200, CD24, CD28, CD302, CD34, CD3D, CD3G, CD44, CD48, CD55, CD59, CD68, CD72, CD81, CD86, CD9, CDC14B, CDC20, CDC25A, CDC25C, CDC42, CDCA3, CDCA4, CDCA7, CDH2, CDK1, CDK19, CDK2, CDK2AP2, CDK6, CDKN1A, CDKN1C, CDO1, CDS1, CDSN, CDV3, CEACAM7, CEBPA, CEBPB, CEBPD, CENPA, CENPF, CENPM, CENPP, CEP170, CEP170B, CEP43, CEPT1, CERS6, CERT1, CFAP58, CFD, CFHR1, CHAF1B, CHD1, CHD7, CHEK2, CHI3L2, CHIC2, CHKA, CHMP2A, CHN2, CHP2, CHRNG, CHST1, CHST12, CHST2, CHST5, CHST7, CIITA, CIRBP, CISD1, CISD2, CKAP2, CKS1B, CLC, CLCA2, CLCF1, CLDN11, CLDN17, CLDN18, CLDN3, CLDN4, CLDN5, CLDND2, CLEC11A, CLEC2B, CLIC4, CLK2, CLOCK, CLU, CMBL, CMKLR2, CMPK1, CNIH4, CNKSR3, CNN1, CNOT11, CNOT9, CNTF, CNTFR, COBLL1, COCH, COIL, COL14A1, COL1A2, COL4A1, COL4A2, COL4A4, COL4A5, COL4A6, COL5A1, COL6A1, COL7A1, COL9A3, COLEC10, COLGALT2, COMMD6, COMT, COPG1, COPS3, COPS8, COQ3, CORO1C, COTL1, COX6A1, COX6B1, COX7B, CPAP, CPD, CPEB3, CPNE9, CPSF1, CPT2, CRADD, CRAT, CREB1, CREB3, CREBBP, CREBRF, CREBZF, CREM, CRIM1, CRISP3, CRLF1, CRLS1, CRY1, CRYAB, CS, CSGALNACT1, CSGALNACT2, CSN2, CSNK2A1, CST3, CTDSP2, CTDSPL, CTF1, CTNNB1, CTNNBL1, CTPS1, CTSG, CTSK, CTSS, CTSV, CTSZ, CUL1, CUL2, CUL5, CUL9, CUX1, CUX2, CX3CR1, CXCL3, CXCL5, CXorf38, CYCS, CYFIP2, CYLD, CYP17A1, CYP1B1, CYP26C1, CYP27B1, CYP2B6, CYP39A1, CYP3A5, CYP4X1, CYP7B1, CYREN, DAB2, DACT2, DAPP1, DAXX, DBP, DCAF13, DCAKD, DCLRE1C, DCST1, DCT, DCTN4, DCTPP1, DDB1, DDB2, DDC, DDIT3, DDX17, DDX41, DEFA3, DEFB104B, DEFB134, DESI2, DGKI, DHCR24, DHDDS, DHPS, DHRS3, DHTKD1, DHX9, DIPK1A, DKK1, DLC1, DLG1, DLGAP4, DLGAP5, DLL3, DLST, DLX4, DLX6, DMAC2L, DMD, DNAAF2, DNAAF3, DNAJA1, DNAJA3, DNAJA4, DNAJB2, DNAJB9, DNAJC19, DNAJC4, DNASE2B, DNM1, DNM1L, DNM3, DOCK11, DOCK4, DOCK6, DPM2, DPY19L1, DPYD, DRAM1, DRC10, DRD3, DSEL, DSG1, DSG2, DSG3, DTD2, DTL, DTX3L, DUS2, DUSP1, DUSP12, DUSP2, DUSP5, DUSP6, DUSP7, DUSP9, DVL1, DVL2, DYNC1H1, DYNC1I2, DYNC2I2, DYNLT3, DYNLT5, DYRK2, E2F2, ECH1, ECRG4, EDA, EDIL3, EDN1, EDN3, EDNRA, EDNRB, EEF1A1, EEF1A2, EEF2, EEIG1, EFEMP1, EFS, EGF, EGFL7, EGFR, EGR2, EGR4, EHF, EHHADH, EID1, EID2, EIF1, EIF1AX, EIF1B, EIF2AK2, EIF2S2, EIF3A, EIF3F, EIF3H, EIF3J, EIF3L, EIF4A2, EIF4A3, EIF4E1B, EIF4EBP1, EIF5A2, ELAPOR1, ELL2, ELP6, EMILIN1, EMP1, EMP3, ENC1, ENPP2, ENTPD4, ENY2, EP300, EPB41L4A, EPHA4, EPHX1, EPOR, EPRS1, EPS8L2, ERBB2, ERCC6L, ERI3, ERICH5, ESD, ETS2, EVI2A, EWSR1, EXO1, EXOSC3, EXOSC7, EXOSC9, EZR, F10, F2R, F9, FAAP100, FABP1, FABP3, FABP4, FABP5, FADS1, FAIM2, FAM107B, FAM124A, FAM174B, FAS, FAXC, FBLN5, FBN1, FBXO38, FBXO42, FBXW7, FCGR1A, FCGR2A, FCHO1, FEN1, FES, FEZ2, FGF13, FGF17, FGF2, FGF4, FGF7, FGF9, FGFR2, FGFR4, FGG, FGL2, FGR, FKBP14, FKBP2, FKBP4, FKRP, FLII, FLNC, FLOT2, FLRT2, FLT1, FN1, FOS, FOSL2, FOXD2, FOXG1, FOXL2, FOXO1, FOXO4, FOXP1, FRAS1, FRMD4A, FSAF1, FSHR, FST, FUBP3, FYN, FZD1, FZD10, FZD2, FZD3, G0S2, G3BP2, GAB1, GABARAP, GABBR1, GABBR2, GABRA3, GABRP, GAD1, GADD45A, GADD45B, GAL3ST4, GALK1, GALM, GALNT10, GAP43, GAPDH, GAS2L1, GATA3, GBA1, GBP1, GBP4, GBP7, GCLC, GCN1, GCNT2, GDF10, GDF5, GDI2, GDNF, GEM, GEMIN2, GEMIN6, GFI1, GFPT2, GGA2, GGH, GHR, GIMAP8, GINS2, GJA1, GJB1, GJC1, GK, GK2, GLMN, GLP1R, GLRX, GLS2, GMPPB, GMPR, GNA15, GNAI1, GNAS, GNAZ, GNB1, GNG11, GNG12, GNG13, GNG2, GNG4, GNG5, GNG7, GNPAT, GNS, GOLGA7, GOLM1, GOSR2, GP1BB, GPAM, GPC1, GPC2, GPC3, GPD1L, GPR153, GPR37, GPR39, GPRASP1, GPRC5B, GPSM2, GPT, GRB10, GRB2, GRB7, GREM2, GRHL2, GRK5, GRK7, GRN, GRSF1, GSK3A, GSK3B, GSN, GSS, GSTM2, GSTT2, GTF2A1, GTF2H2, GTF2H4, GTPBP1, GYG1, GZMA, GZMK, H1-2, H1-5, H2AC6, H2AX, H2AZ2, H2BC13, H2BC21, H3-3A, H3C13, H4C5, H4C8, H6PD, HADHA, HAP1, HARS2, HAS2, HAT1, HAVCR2, HBA1, HBB, HCK, HCLS1, HCST, HDAC10, HDAC4, HDC, HECTD4, HELLS, HEPH, HEXIM1, HGF, HGFAC, HHLA1, HIBADH, HIF1A, HILPDA, HINT3, HIPK1, HIRIP3, HIVEP2, HK2, HLA-C, HLA-DMA, HLA-DPB1, HLA-DQA1, HLA-DQB1, HLA-DRB4, HLA-DRB5, HLA-E, HLX, HMGA1, HMGB3, HMGCS1, HMGCS2, HMGN1, HMX1, HNF1B, HNMT, HNRNPA2B1, HNRNPA3, HNRNPAB, HNRNPC, HNRNPH1, HOOK1, HOXB9, HOXC9, HOXD9, HPGD, HPGDS, HRAS, HS3ST2, HSD11B2, HSD17B14, HSD3B2, HSD3B7, HSF1, HSPA13, HSPA1B, HSPA5, HSPA8, HSPB8, HSPD1, HSPE1, HSPH1, HTR2B, HTRA3, HYAL3, IARS1, ICAM1, ICAM2, ICAM4, ICE1, ID1, ID2, ID3, IDO1, IER2, IER3, IER3IP1, IFI44, IFITM1, IFITM2, IFITM3, IFNA13, IFNA21, IFNA5, IFNB1, IFRD1, IGF1R, IGF2BP3, IGF2R, IGFBP1, IGFBP2, IGFBP3, IGFBP4, IGFBP5, IGFBP6, IGFBP7, IGSF3, IKBKB, IKBKG, IKZF2, IL12RB2, IL13, IL17RE, IL18, IL1R2, IL1RN, IL24, IL2RA, IL33, IL4R, IL5, IL5RA, IL6, ILDR2, ILF2, IMP3, IMPACT, IMPDH1, INHBA, INS, INSL3, INSR, INTS8, INTS9, IP6K1, IPCEF1, IQCK, IQSEC1, IRF4, IRF7, IRS1, IRX4, ISG15, ISG20, ISLR, ISYNA1, ITGA1, ITGA4, ITGA5, ITGA9, ITGAM, ITGB1, ITGB3, ITGB7, ITGB8, ITM2B, ITM2C, ITPK1, ITPKA, ITPR1, ITPR2, ITPR3, ITPRIPL2, ITSN1, ITSN2, JADE2, JAG1, JAK1, JAML, JMJD7-PLA2G4B, JUN, KANSL1L, KAZALD1, KBTBD2, KCNA10, KCNE5, KCNH1, KCNMA1, KCNQ5, KCTD3, KDELR2, KDM4B, KDM5B, KDM5D, KDSR, KHNYN, KHSRP, KIF11, KIF14, KIF20A, KIF22, KIF2C, KIF3A, KIF5A, KIFAP3, KIFC1, KIR2DS1, KIRREL1, KLC4, KLF10, KLF13, KLF5, KLF6, KLHDC7A, KLHL1, KLK1, KLK10, KLK9, KMO, KPNA4, KPNB1, KRAS, KRT14, KRT23, KRT36, KRT6B, KRT7, KRTCAP2, KYNU, LAMB1, LAMC1, LAMP1, LAMP3, LAMP5, LAPTM5, LAT, LATS1, LAX1, LBH, LCK, LCN2, LCP1, LEPR, LGALS1, LGALS3, LGALS3BP, LGALS8, LGALS9, LGR4, LHFPL6, LIF, LIFR, LIG1, LILRB5, LIM2, LIN28B, LIPA, LIPF, LITAF, LIX1, LMBRD1, LMLN, LMNB1, LMNB2, LMO2, LMTK2, LONP1, LPAR2, LPAR6, LPL, LPXN, LRAT, LRG1, LRP1, LRRC10, LRRC14, LRRC8E, LRRFIP1, LRRTM3, LSM12, LSM4, LSM5, LSM6, LSM7, LTA, LTB, LTBP1, LTBP3, LUZP4, LXN, LY6E, LY86, LYN, LYPD1, LYRM2, M6PR, MAFF, MAFK, MAGEA10, MAGOH, MAML3, MAN1C1, MAN2A1, MAN2A2, MAN2B1, MAP1A, MAP2K1, MAP2K3, MAP2K6, MAP3K1, MAP3K10, MAP3K7, MAP3K8, MAPK1, MAPK10, MAPK15, MAPK3, MAPK8, MAPK8IP3, MAPKAP1, MAPKAPK2, MAPT, MAST3, MAT2B, MATK, MATN2, MCM10, MCM4, MCM6, MCM8, MCTS1, MDH1, MDH2, MDM2, MECOM, MED13L, MED21, MED4, MED6, MEGF6, MEI1, MEP1B, MEPCE, MERTK, METRNL, METTL16, MEX3C, MFAP4, MGAM, MGAT4B, MGLL, MGP, MGST1, MICB, MIF, MIF4GD, MIPOL1, MITF, MKI67, MLEC, MLH1, MLKL, MLLT3, MMP1, MMP10, MMP12, MMP3, MMP8, MNAT1, MND1, MNDA, MNT, MOAP1, MORF4L2, MOV10L1, MPHOSPH9, MPI, MPO, MPP3, MPST, MPV17, MR1, MRE11, MREG, MRPL11, MRPL19, MRPL42, MRPL43, MRPL49, MRPS12, MRPS25, MRPS26, MS4A1, MS4A6A, MSH5, MSR1, MSRB3, MSX2, MT1E, MTHFD1, MTM1, MTSS1, MTUS1, MTX2, MUC1, MUC5B, MVK, MVP, MXRA8, MYBBP1A, MYBL2, MYC, MYEF2, MYH10, MYL1, MYL2, MYL9, MYMK, MYO18A, MYO5C, MYO6, MYOG, MYT1, N4BP1, NAA10, NAALAD2, NACC2, NADK, NAP1L4, NAP1L5, NASP, NAT1, NAV1, NAV2, NCAPD2, NCAPD3, NCK1, NCKAP1L, NCKIPSD, NCMAP, NCOA3, NCOA5, NCOR1, NCOR2, NDC1, NDFIP1, NDRG1, NDUFA2, NDUFA3, NDUFA7, NDUFB3, NDUFB8, NECTIN2, NEK10, NEK2, NELFCD, NEUROG1, NFAT5, NFATC2, NFATC3, NFE2L2, NFIC, NFKB1, NFKBIB, NFKBIL1, NFKBIZ, NFX1, NFYB, NGFR, NID2, NIF3L1, NIN, NME2, NME4, NMRK2, NMU, NNAT, NOAZFP, NOL3, NOTCH4, NOX1, NPC1, NPC2, NPM1, NR2F1, NR3C2, NR4A1, NRAS, NRG1, NRIP1, NRXN2, NSD2, NSD3, NSFL1C, NSG1, NT5DC2, NTN4, NTNG1, NUAK1, NUDT11, NUP205, NUP54, NUP93, NUPR1, NUTF2, OAS2, OAS3, OASL, OAT, OBSL1, OCEL1, OGDHL, OGFRL1, OLFML2B, ONECUT1, OPN3, OPRM1, OR14C36, OR1C1, OR51B4, OR6C70, OR9A2, ORC6, OTULINL, OTX2, OVOL1, OXCT1, OXR1, OXTR, P2RY2, P4HA1, P4HA2, P4HA3, P4HB, PABIR2, PAFAH1B1, PAICS, PAK1, PAK4, PAK6, PALLD, PAOX, PAPOLA, PARK7, PARM1, PARP1, PAX9, PBX2, PBXIP1, PCBP2, PCCB, PCDH1, PCDH7, PCDHB11, PCDHB14, PCDHGA8, PCDHGB7, PCF11, PCLAF, PCNT, PCNX2, PCP2, PCSK7, PCYT2, PDCD4, PDE11A, PDE6D, PDGFA, PDGFC, PDGFD, PDGFRA, PDGFRB, PDGFRL, PDHB, PDIA4, PDK1, PDK4, PDS5B, PDSS2, PDX1, PDZK1, PEBP1, PECAM1, PEG3, PELI1, PERP, PEX19, PEX5, PFKFB3, PFKP, PGD, PGK1, PGM1, PGP, PGPEP1, PGR, PGRMC2, PHB1, PHC1, PHF7, PHGDH, PHLDA1, PHLDA2, PHTF2, PHYHD1, PIERCE1, PIGU, PIK3C3, PIK3CA, PIK3CB, PIK3CD, PIK3R1, PIK3R2, PIK3R5, PILRA, PIM2, PIP, PIP4P1, PIP5K1B, PIP5K1C, PKIA, PKIG, PLA2G15, PLA2G2E, PLA2G3, PLA2G4A, PLA2G4B, PLA2G5, PLA2G6, PLAAT1, PLAG1, PLAT, PLCB1, PLCB2, PLCB3, PLCL2, PLD1, PLEC, PLEK, PLEKHA5, PLEKHA6, PLEKHB1, PLEKHG2, PLEKHH2, PLPPR3, PLRG1, PLTP, PLXNB2, PMAIP1, PMEPA1, PNOC, PNP, POF1B, POFUT2, POGLUT1, POLE, POLM, POLR2H, POLR2I, POMC, PON3, PPARGC1A, PPBP, PPFIA2, PPIA, PPIB, PPP1CC, PPP1R12A, PPP1R12C, PPP1R2, PPP2CA, PPP2CB, PPP2R1A, PPP2R1B, PPP2R2B, PPP2R2C, PPP2R5D, PPP5C, PRAF2, PRAG1, PRDM1, PRDM13, PRDM8, PRDX4, PRDX6, PRELID2, PRF1, PRG2, PRIM1, PRIM2, PRKAA2, PRKAB2, PRKACA, PRKACB, PRKACG, PRKAG2, PRKAR2B, PRKCA, PRKCD, PRKCE, PRKCG, PRKCI, PRKDC, PRKX, PRODH2, PROKR2, PROM1, PRPS1, PRSS16, PRSS21, PSAP, PSD3, PSEN2, PSIP1, PSKH1, PSMA2, PSMA3, PSMA5, PSMA6, PSMA7, PSMB10, PSMB2, PSMB5, PSMB8, PSMB9, PSMC3, PSMC3IP, PSMC4, PSMC6, PSMD1, PSMD10, PSMD11, PSMD14, PSMD2, PSMD3, PSMD4, PSMD5, PSMD6, PSMD7, PSMD8, PSMD9, PSME1, PSTPIP1, PTBP3, PTCH1, PTGDR2, PTGS2, PTHLH, PTK2B, PTP4A3, PTPA, PTPDC1, PTPN11, PTPN12, PTPN14, PTPRC, PYCARD, PYGB, PYGM, PYY, QDPR, QKI, QSOX1, RAB11A, RAB11B, RAB13, RAB17, RAB2B, RAB31, RAB38, RAB3D, RAB9A, RAC1, RACGAP1, RAD21, RAD23A, RAD51AP1, RAMP1, RANBP10, RANBP2, RAP1B, RAP2C, RAPGEF5, RARA, RARG, RASA1, RASGRF1, RASGRP1, RASGRP3, RASIP1, RASL10A, RASSF5, RB1CC1, RBBP4, RBCK1, RBFOX2, RBL2, RBM15B, RBM48, RBM5, RBM8A, RBMS1, RBMX, RCAN1, RCBTB2, RCC2, RCL1, RCN2, RDH11, RDH5, REEP1, RESF1, RETREG1, REXO2, RFC2, RFC3, RFC4, RFC5, RGCC, RGMB, RGS10, RGS2, RGS4, RHOB, RHOBTB1, RHOBTB3, RHOC, RHOG, RHOQ, RHPN2, RIN2, RLIM, RNASE6, RNASEH1, RNF166, RNF175, RNF19B, RNF220, RNPEPL1, ROCK2, ROR1, RORA, RPA3, RPGRIP1, RPL10, RPL12, RPL14, RPL27A, RPL38, RPL39, RPL3L, RPL5, RPL7A, RPS10, RPS12, RPS13, RPS16, RPS17, RPS19, RPS20, RPS27, RPS5, RPS6KA1, RPS6KB2, RPS9, RRAGC, RRAS, RRAS2, RRBP1, RRM1, RRP1B, RSAD1, RTN1, RTN4, RXRA, RXRG, RYK, S100A1, S100A2, S100A4, S100P, S100PBP, S1PR5, SAA1, SACK1C, SAFB, SAMD13, SAMD9L, SAMHD1, SART3, SATB2, SCAP, SCHIP1, SDC1, SDC2, SEC11A, SEC23B, SEC24A, SEC61A1, SEC62, SEL1L3, SELENBP1, SELENOP, SELENOW, SELPLG, SEMA3C, SEMA6A, SEPTIN11, SEPTIN7, SERP1, SERPINA1, SERPINA3, SERPINA9, SERPINB1, SERPINB2, SERPINB6, SERPINB7, SERPINB8, SERPIND1, SERPINF1, SERPINH1, SESN2, SET, SF3B3, SFTPD, SGCD, SGK1, SGMS1, SH2B1, SH2D2A, SH3BP5, SH3D19, SH3GL2, SH3PXD2B, SH3TC1, SHC1, SHC3, SHC4, SIGMAR1, SIK1, SIRPA, SIRT1, SIX4, SKA2, SKP1, SKP2, SLC11A2, SLC1A4, SLC1A5, SLC1A7, SLC22A1, SLC22A15, SLC24A1, SLC25A18, SLC25A25, SLC2A4, SLC36A2, SLC38A10, SLC38A2, SLC39A6, SLC43A3, SLC44A5, SLC4A8, SLC4A9, SLC5A5, SLC5A6, SLC6A12, SLC6A15, SLC6A5, SLC6A8, SLC7A5, SLC7A8, SLC8A1, SLC8A3, SLC9A6, SLCO1A2, SLCO1B3, SLCO2B1, SLFN12L, SLIT2, SMAD3, SMAD6, SMARCC1, SMARCC2, SMC1A, SMC2, SMIM7, SMOC2, SMPD2, SMYD3, SNAI1, SNRPA, SNRPA1, SNRPB, SNRPD1, SNRPG, SNX4, SOCS1, SOCS2, SOCS3, SOD1, SOD2, SORD, SORL1, SOS1, SOX10, SOX11, SOX21, SOX8, SP1, SP100, SP110, SPACA1, SPAG5, SPARC, SPATA16, SPATA2, SPC24, SPDL1, SPEG, SPEN, SPINT1, SPNS3, SPP1, SPRR1B, SPRY1, SPRY2, SPTAN1, SPTLC2, SQSTM1, SREBF1, SRGN, SRSF2, SRSF7, SRXN1, SSB, SSBP2, SSR1, SSTR3, ST6GALNAC2, ST8SIA2, ST8SIA4, STAM, STAR, STARD10, STAT1, STAT2, STAT3, STAT5A, STAT5B, STBD1, STEAP1, STEAP2, STIMATE, STK17A, STK24, STOM, STON1, STRBP, STX16, STXBP1, STXBP2, SUB1, SULT2A1, SUPT20H, SUPV3L1, SUSD6, SV2B, SYCP1, SYK, SYMPK, SYNC, SYNE3, SYNGR2, SYP, SYPL1, TAB1, TAC1, TACO1, TACR1, TAF12, TAF7, TAF9, TAGLN, TAL1, TAP1, TAPBP, TARP, TAS2R39, TAT, TBC1D8B, TBCA, TBP, TBPL1, TBX22, TBX3, TCEA1, TCEANC, TCF20, TCF25, TCP1, TDO2, TDRD1, TDRD3, TDRD7, TEAD1, TEC, TENM4, TERF1, TERF2, TESC, TESK1, TF, TFAP2A, TFAP2C, TFCP2L1, TFDP1, TFEB, TFR2, TGFB2, TGFBI, TGM5, THBS1, THBS2, THEMIS2, THOC2, THUMPD1, TIFA, TIMCC, TIMM17A, TIMM23, TIMP2, TIMP3, TIPARP, TK1, TLR2, TLR8, TM4SF1, TMED10, TMED2, TMEM121B, TMEM132C, TMEM164, TMEM45B, TMEM51, TMEM65, TMEM97, TMSB15B, TMTC2, TNFAIP1, TNFAIP8, TNFRSF11B, TNFRSF18, TNFRSF1A, TNFRSF21, TNFSF11, TNFSF9, TNNT2, TNPO1, TNRC6A, TNXB, TOB1, TOE1, TOLLIP, TOM1L1, TOP2A, TOX3, TPBG, TPM1, TPP2, TPX2, TRAF1, TRAF3, TRAF4, TRAF6, TREX1, TRIB1, TRIB2, TRIB3, TRIM13, TRIM24, TRIM27, TRIM47, TRIM9, TRIP10, TRIP11, TRIP13, TRPS1, TSC22D3, TSFM, TSNARE1, TSNAX, TSPAN14, TSPAN5, TSPAN6, TSPYL5, TSR1, TTC17, TTC39A, TTLL4, TTLL7, TTN, TTYH3, TUBA1A, TUBA4A, TUBB2A, TUBB2B, TUBB3, TUBD1, TUBGCP2, TULP3, TUSC1, TWIST1, TXNDC12, TXNIP, TYSND1, U2AF1, UBA7, UBAP2, UBC, UBE2C, UBE2D3, UBE2I, UBE2L6, UBOX5, UBXN10, UBXN11, UCHL5, UCP2, UFC1, UGCG, UGP2, UGT1A4, UGT1A6, UGT1A8, UGT2B10, UGT2B7, UHRF1, UNC13D, UNC5B, UPP1, URI1, USH2A, USO1, USP18, USP2, USP21, USP34, USP39, USP4, USP7, UTP11, UXS1, VAMP5, VAV1, VCAM1, VCAN, VCL, VDAC1, VEGFD, VEZF1, VLDLR, VNN1, VTN, VWF, WAS, WASF2, WASHC3, WDR26, WDR37, WDR45B, WDR70, WDR75, WDR77, WDR83OS, WEE1, WIF1, WIPF1, WNK1, WNT10B, WNT2, WNT2B, WNT5A, WNT5B, WTAP, WWC1, WWP2, XAB2, XBP1, XPO1, XRCC1, XRCC3, XRCC6, YARS1, YBX3, YTHDC1, YWHAE, YWHAQ, ZAP70, ZBBX, ZBTB14, ZBTB16, ZBTB21, ZDHHC14, ZEB1, ZFP36, ZFP36L1, ZFYVE16, ZHX2, ZIC1, ZMAT3, ZMIZ1, ZNF217, ZNF304, ZNF347, ZNF451, ZNF521, ZNF529, ZNF564, ZNF597, ZNF600, ZNF638, ZNF701, ZNF704, ZNF706, ZNF771, ZNF839, ZPBP2, ZYX
